Gene lists read by software from the paper's tables and supplementary files (Rummagene). Names were converted to human gene symbols, whatever the organism studied; row order is not kept.

Genes (56): ACADM AP1M1 ARHGAP17 ARSB ASS1 ATP6V0A1 ATP6V1F ATP6V1G1 CIB1 CISD2 CLIC4 CLTA COQ5 DDX39A DEK DMGDH EIF2S2 EIF3E FBL FERMT2 FNDC3B FRMD5 GALNS GCA GET4 GFUS GLIPR2 GOLGA5 GRK3 HPGDS HSP90B1 HSPA5 LGMN MOB1B MSI1 NMNAT1 NUCB2 PCBD2 PDCD6 PFDN4 PICALM PPIH PRDX6 PRKAR2B RAB6B RPL11 RPL18 RPL23 SMU1 SND1 SNRNP40 SRSF6 TWF1 TXN UBA5 VPS35
Column: mmc7.xlsx-tableS6-Unnamed_1

Paper: PMC12005889
